Paper: PMC12099029
Gene lists read by software from the paper's tables and supplementary files (Rummagene). Names were converted to human gene symbols, whatever the organism studied; row order is not kept.

Column: PCMR-38-0-s001.docx-0-Mutated_gene
Genes (22): MDM2 PAX5 KMT2A ERBB3 EGFR FOXP1 PHF3 BRAF CCND1 TYR MEN1 ETV5 TERT JAK1 MRE11 HOOK3 CHEK1 ATR HMGA2 SMARCE1 ECT2L SDHD
